Paper: PMC6959074
Source: Rummagene, which extracts columns of genes from supplementary tables. Genes are given as human symbols even where the study used another organism, and not in the table's order.

Column: jcav11p1125.nxml--Types_of_sirtuin
Caption: to respond to environmental changes and their expression is often altered in cancer 89. SIRT**1**  Effects of sirtuins on cancer drug resistanceSIRT1SIRT1/SIRT3SIRT2SIRT3SIRT4SIRT5SIRT6SIRT7
Genes (7): SIRT3, SIRT1, SIRT5, SIRT4, SIRT6, SIRT2, SIRT7
